Paper: PMC7686354
Gene lists read by software from the paper's tables and supplementary files (Rummagene). Names were converted to human gene symbols, whatever the organism studied; row order is not kept.

Column: fpls-11-564495.nxml--Arabidopsis_thaliana
Caption: Protein sequences of the eight COG complex subunits have been identified in A. thaliana (**Table 1**)  Conserved oligomeric Golgi (COG) complex gene informationGeneCOG1COG2COG3COG4COG5COG6COG7COG8
Genes (8): COG5, COG7, COG8, COG4, COG2, COG3, COG1, COG6
